Source: Rummagene, which extracts columns of genes from supplementary tables. Genes are given as human symbols even where the study used another organism, and not in the table's order.

Genes (8): C2 C3 C4A C5 C6 C7 C9 TEAD1
Column: sensors-19-00479.nxml--Method
Caption: as the classifiers here to test and verify the proposed SURPCA2,1 graph. Table 2, **Table 3**  Pavia University scene classification resultsClassifierC1C2C3C4C5C6C7C8C9OAAAKappa

Genes (10): C12orf57 C2 C3 C4A C5 C6 C7 C9 PLAC8 SUPT20H
Column: sensors-19-00479.nxml--Class
Caption: as the classifiers here to test and verify the proposed SURPCA2,1 graph. Table 2, **Table 3**  Pavia University scene classification resultsClassifierC1C2C3C4C5C6C7C8C9OAAAKappa

Paper: PMC6386951
